Paper: PMC3757745
Source: Rummagene, which extracts columns of genes from supplementary tables. Genes are given as human symbols even where the study used another organism, and not in the table's order.

Column: mmc2.xlsx-Sheet1-Unnamed_1
Caption: WNT3A/BMP4 cultures expressed higher levels of primitive streak and mesoderm associated genes (Figure S2C; **Tables S1**)  Table S1. Average Probe Signals in 224 Probe Sets Differing >5.0-Fold in WNT3A (W) GFP+ versus d0 hESC, Related to Figure 1
Genes (187): AFP, S100A6, ID2, LAMB1, KCNG1, GPX2, PDGFA, FBLN2, TXNRD2, MT1H, GAD1, SLCO2A1, GRPR, ACOX3, EGFLAM, ZNF518B, COL5A1, CFLAR, MGST2, VIM, PEG10, TBXT, PTGR1, LAMA1, TFF3, RHOBTB3, FOXC1, PRDM1, SOX17, CCDC81, HOXC8, DAB2, FOXA1, ISL1, IGFBP5, RRAGD, TYRO3, FOXQ1, FGF2, CCKBR, CER1, APOA2, TRIM22, WLS, TRIML2, ITLN2, COL4A5, GATA3, CCN2, TNNC1, LRIG3, ACKR3, MSX1, P3H2, CAV2, SMAD6, COL23A1, PAMR1, ANXA1, CAV1, TWIST2, SOD2, APLNR, DKK1, MOBP, MT1A, COL11A1, MXRA5, MYC, CLC, PROS1, SERPINE2, TSHZ1, RND3, ROR2, LEFTY2, TSHZ3, HSPA2, TIMP2, FZD4, MACROH2A2, SPP1, CST1, FOLR1, EOMES, SP5, DSP, MERTK, FBN2, SYTL2, GLIPR2, ID3, MLLT6, H2BC12, HAND1, COL9A2, GAS6, ACTC1, PITX1, CCN1, TPM1, RBP1, CCDC92, TMEM51, VGF, DIAPH2, ACTA1, COLEC12, SGK1, CHST7, GATA4, AMHR2, TEK, MT1G, TCN2, ARHGAP24, LHFPL2, CST3, FAM162B, FLRT3, SFRP1, PPFIBP2, FAM89A, TSKU, VSNL1, ABHD12B, FAM184A, HAS2, VWF, IGFBP7, KRT19, CRYAB, BMP2, PGM1, IRX3, CAMK2N1, FGF17, MMP10, APOA1, CACNB3, TNC, FOXA2, COL4A6, S1PR3, DCN, EPHA4, RFLNB, EDN1, ACTG2, MCUB, KCNK12, MEIS3, GNA14, TNFRSF19, ABCA1, HEY2, TTC3, HOXB8, FRZB, CAVIN1, AHNAK, DIO3, ITGA5, IGDCC4, NFIX, S100A16, RAI1, EPSTI1, LCP1, NTS, BGN, MAPK10, GYPE, MDK, KEL, MACROH2A1, PLCXD3, KIT, PTMS, CDKN1A, CXCR4, HLA-B, TAGLN, NSG1, MBNL3, MST1, SLC16A3

Column: mmc6.xlsx-Sheet1-Unnamed_1
Caption: ITGA5, and CDH11 as well as many other extracellular matrix (ECM) proteins (Figure 7A; **Table S5**)  Table S5. Average Probe Signals and Fold Change of the 689 Probe Sets Upregulated ≥3-Fold in Both WNT3A and BIO Mesospheres Compared to Undifferentiated hESCs, Related to Figure 7
Genes (623): SYT4, INKA1, ZFPM2, COL5A1, SCARB2, H2BC12, S100A3, A2M, TMEM100, INF2, COL4A2, KLHL22, SARM1, GASK1B, HBA2, LRRN2, EVA1B, SMPD1, TNFRSF1A, GPR183, CTDSP1, FBXO17, IFI6, IL11RA, HAND1, PDGFRB, CXCL10, RRAGB, BMI1, EMILIN2, IDS, SCMH1, COL3A1, CRHBP, ZNF25, ADGRA2, CYB5R1, NCR3LG1, GUCY1A1, ANGPTL4, GPNMB, SOAT1, APLNR, HSD17B14, KDELR2, STON1, PGM5, FBLN5, PDGFRA, FAM43A, ENDOD1, CYGB, HTRA1, MAB21L2, FBLN1, RAI1, ARHGDIB, CDH11, FSTL3, TRIOBP, PIGQ, FRZB, PDLIM3, NAGLU, LEF1, CHD9, CD99L2, LAMB2, TMEM45A, COMMD3, SOD3, ADORA2B, MOXD1, CHPF, CAST, TGM2, HEXA, LAMP2, SLC39A2, IFI35, EFNB1, MXRA5, ARID5B, CLEC1B, ARFGAP3, FBXO8, CLIP4, COLEC12, EVC, GPRC5C, CXCL14, SERPINE2, MFAP4, NAALAD2, EMP3, CD82, TNFAIP3, LXN, IGFBP3, SNX21, LTBR, PCDH10, MINAR1, SLN, ST3GAL3, TSPO, ITGA11, ST6GALNAC3, SETBP1, PCOLCE, LMNA, ABCA1, ATP2B4, CPA4, NNMT, GLIPR2, PPIC, HOXC6, LRP4, LOX, PAG1, HEG1, ANXA8, HAPLN1, NUDT18, MRC2, EGFLAM, CAMK2A, GOLGA3, RERG, TSC22D3, LCOR, GAA, BBOF1, DDIT4, ALCAM, IFIT1, CTSA, TMEM151A, GPX7, ARRDC4, CDC42EP5, TSPAN13, AIF1, ADA, COL4A5, DISP1, MATN2, PLXNA3, CKLF, UBA7, CUL7, BMP4, WDR13, SCRG1, AMOT, LHX8, ADAMTSL2, TICAM1, ANKRD33, DAZAP2, SLC10A7, CEACAM1, ZNF467, COPZ2, PALM, FYCO1, TRPS1, ABHD14A, HS6ST2, MSX1, CA12, MACROH2A1, TMEM120A, SEC23A, CDKN1C, SYT15, PKP1, DPP7, SLC35C1, SLIT3, CRISPLD2, CD68, ZNF395, SELENOP, SMOC2, CYBRD1, CCDC9B, RPL28, SAMD5, COBLL1, AMHR2, GATA5, CES2, PTGDS, CHSY3, KDELR3, CTSO, RCN3, SOCS3, COL4A1, FILIP1L, FKBP10, TIMP1, VTN, RAB22A, KLF2, SLIT2, ASXL1, NUCB2, DAB2, B3GALT6, VASH1, BMP1, GPR162, MME, CNTNAP1, C14orf132, TENT5C, SLC46A3, BPNT2, MPZL1, CEMIP, MMP1, SNAP25, SMAD6, BMP5, SDF4, RHOBTB3, GAS1, EFEMP2, SLC6A9, CTSL, H1-2, PLAC9, NAV1, TM4SF1, MYLIP, MMP2, SMAD3, PDE1A, PIK3R1, MYDGF, SBSPON, TMEM175, ARL2BP, NIN, TRIB3, HBG1, TBX2, DEPP1, MYOF, LAMB1, RPP25, MYL4, NR2F2, PLAGL1, INMT, UGGT2, FN1, TMEM98, DKK1, TENT5A, AFAP1L2, WIPI1, TGFBR3, STOML1, PPFIBP2, DENND1B, SLC9A9, TPP1, SCG2, PCDH20, ZNF503, FAM219B, RSPO2, FXYD6, BHLHE40, PALLD, VEGFC, ITGA5, CHRDL2, FAAP20, THRA, P2RX4, FBN2, LRRN4, SLC50A1, C1S, LURAP1L, SRPX, RGS4, ACKR3, PAMR1, ATP7B, HOXB2, CSPG4, RAC2, EHD2, VPS16, ID2, TMEM117, COL8A2, PPFIBP1, PLEKHA4, FKBP14, ENTPD1, TSPAN10, NHERF1, BCDIN3D, YIPF5, TAPBP, CCL2, WFDC3, P3H1, ADAM15, THBS3, APLP1, ORAI3, SYVN1, SMTNL2, SLC30A7, TBX3, CD248, APCDD1, SEMA5A, PLXNB2, TTC3, CCDC92, SRPX2, ENPP2, CCN4, CYP1B1, TDO2, MMP23B, HBZ, CBX6, SPSB1, BNIP3L, FREM1, ST3GAL5, FOXQ1, SPOCD1, MC1R, KCNK6, PNPO, COLGALT1, MLLT6, SH3RF2, FAM114A1, TXNIP, CTSB, ANKMY2, OLFML3, RGCC, CERCAM, FBLN2, CDKN1A, PAPPA, PRSS35, STRA6, SERPINA3, RELN, ELOVL2, DPP4, ERAP2, RHBDD2, RAB11FIP5, USP3, MGAT3, TSPAN18, CEBPD, F3, MXRA7, ALDH1L2, IL6ST, LRRC38, EMILIN1, TNS1, ACP3, RGL1, RNH1, ANTXR2, ARSI, IGDCC4, PTPRM, TSPAN9, ADAMTSL4, COL14A1, AGPAT4, P3H4, MEOX1, GYPC, TGFBR2, GNS, DCN, DDIT3, COL16A1, PITX2, ZBTB47, FOXF1, LAPTM5, EPHX2, FREM2, SELENOM, POLR3GL, TCF21, SYDE1, PTK7, HSPB6, MANBA, GRN, EGFL6, GALNT5, S1PR3, ALPK2, TMEM88, VASN, RHOC, GNG11, GLT8D1, ARSA, ANG, BIN1, MAPRE3, SIDT2, ABCA8, C1R, TANC1, PTGR3, AK1, COL6A1, CCND2, COL15A1, PROS1, LY96, CITED2, DPY19L4, OAF, ADCY6, RNASE4, MAN2B2, SLC22A17, CYB5R3, IDUA, ELF4, PRG2, ZNF641, SPARC, CCND3, POSTN, COL1A2, SMPDL3A, PRPH, ANGPTL2, PDIA5, FHIP2B, DSC3, PRAF2, KLHL29, POFUT2, FYB2, PRRX1, TMEM119, MEIS2, COL1A1, TBC1D20, FBXO6, HBE1, PLPPR2, ST3GAL1, PON2, ADAMTS9, CDK19, HOXB7, PLA2G15, LUM, FASTK, CLN5, HOXB5, S100A4, GEM, IL2RB, KCTD12, TGFBI, ABCC4, PTH1R, CNKSR3, ARL4C, LNPEP, ATP1B1, ITPRID2, TNFRSF19, SIL1, GSN, COL6A3, OLFML2A, SLC38A10, OSBP2, TYROBP, PLD1, PCOLCE2, MVP, ANTXR1, TERF2, CST3, AEBP1, BST2, RDH10, TPD52L1, IL10RB, WLS, MAN1A1, RRAD, TGFB3, FAM89A, SNAI2, FBXL2, MST1, TEX2, DUSP3, NFIA, PTGES, SPTLC3, LRP10, IGFBP5, RUNX1, FCGRT, ATP8B4, STMN2, SCML1, KHNYN, ZCCHC24, MYRF, P4HA2, CD44, DOK4, FMOD, TCTN1, HLA-A, PLTP, TNC, AKR1B10, FLRT3, TGFB2, GHR, SPON1, NDRG1, GBP2, GPER1, MYL5, SLITRK5, P4HA1, MED8, CBX4, FLRT2, PCP4, RFTN2, BNC1, FAXDC2, PLOD1, CLEC12A, CPQ, TCIRG1, TBC1D9, ITGA1, STARD10, COL4A6, FZD2, ARHGEF3, GPBAR1, TTLL3, ADAMTS1, ASIC1, MGP, TAC3, PLAT, SLC2A10, MAP3K8, PIK3IP1, ACTA2, RALB, SULF1, TMEM37, LAMA2, RRAS, ARL6IP5, PMM1, GNPDA2, RAB3IL1, LOXL1, CHGB, LMCD1, SPON2, C1QTNF6, TPST1, PPP1R3C, PLA2G4C, COL6A2, GLT8D2, GALNT10, IFNAR1, HLA-E, PLEK2, TBL2, TPK1, PMP22, TMEM263, PEX11B, PRICKLE2, FMO1, PLAC1, STC2, WNT2, PROK1, NRP1, NELL1, PARVA, TMEM167B, CD93, DLK1, B2M, MSRB3

Column: mmc4.xlsx-Sheet1-Unnamed_1
Caption: signaling in cardiac and somitic differentiation (Cohen et al., 2008; Geetha-Loganathan et al., 2008) (**Tables S3**)  Table S3. Average Probe Signals from the 51 Probe Sets Differing More Than 3-Fold in Day 4 WNT3A/BMP4 (WB) E+G+ versus BMP4 (B) E+G+ EBs, Related to Figure 3
Genes (45): DNAH2, RIPOR2, ADGRA2, ACTC1, MT1G, GRP, CCK, RGS1, OAF, PPP1R14C, LHX8, COL6A2, HOXA10, LUM, UGT2B11, TMEM88, HOXA13, COL6A3, PRRX1, TNC, MT2A, HOXA5, MEIS2, PMP22, TWIST1, GYPE, HOXB8, ALOX5, RGS4, UGT2B7, UPF2, RGS13, DDIT4, ZNF503, HOXA9, TNFAIP3, AFAP1L2, SLC39A2, TRPV2, RSPO2, SCGB3A2, PTCH1, MT1F, HOXC6, LRRC32

Column: mmc5.xlsx-Sheet1-Unnamed_1
Caption: probe sets, respectively. In the GFP+ fractions, these included transcripts for the WNT8 inhibitor RG**S4**  Table S4. Average Probe Signals of the 93 Probe Sets Differing More Than 3-Fold in Day 4 WNT3A/BMP4 (WB) E-G+ versus BMP4 (B) E-G+ EBs, Related to Figure 3
Genes (77): PITX2, FLVCR2, RSPO2, TMT1A, DEPTOR, RGS13, BMP2, RGS4, TCF21, ZIC2, SKAP1, SMARCA2, UGT2B11, KLK6, AFAP1L2, CAB39L, SBSPON, TSPAN18, RGS1, CNKSR3, FOSB, SLC46A3, MAP1B, ANOS1, COL6A3, PLAT, ACTC1, DAB2, CDX2, LRP1B, FZD7, RIPOR2, HOXB6, NTN1, LYSMD2, CLEC1B, MBP, ARHGAP28, EOMES, CER1, SLC39A2, EPHB3, LHX1, FOXC1, LUM, PROM1, CALCR, S100A4, LZTS1, PPEF1, TFPI, VWA5A, ATP4B, PAQR8, COL3A1, MYORG, LHX8, BNC2, TYRP1, CLEC2D, MYB, CDCA7L, ENC1, IGFBP3, DENND1A, MMP28, GRP, CCN4, MAMLD1, PLXNA2, KCNA5, BIK, UGT2B7, CYP26A1, CCBE1, CYP1B1, CDH10

Column: mmc3.xlsx-Sheet1-Unnamed_1
Caption: of GFP+ cells sorted from parallel cultures stimulated by a combination of WNT3A/BMP4 (Figures **S2**)  Table S2. Average Probe Signals in 346 Probe Sets Differing >5.0-Fold in WNT3A/BMP4 (WB) GFP+ versus d0 hESC, related to Figure 1
Genes (269): BMP5, CNKSR3, CDKN1A, RHOBTB3, VASN, BAG3, ACSS2, TMOD1, NMRK2, SYTL2, SLPI, LEF1, ELMO1, SCGB3A2, HOXA5, TMEM88, CAMKV, HTRA1, LEFTY1, GATA5, PCDH17, TRIM22, FGF19, CNMD, COL3A1, MIXL1, PRDM14, CLC, SERPINE2, SEPHS1, MXRA5, SVEP1, PTMS, SOX2, RFLNB, GYPE, FBLN2, CRABP2, TIMP2, PAMR1, VGF, COL5A1, ACTG2, TWIST2, CYP27A1, FABP7, PGM5, POU5F1B, CDX2, UTF1, KIF1A, SPP1, CNTFR, RELN, SFRP1, IGDCC3, CRABP1, EDN1, BMP2, MACROH2A2, EPHA1, MT1E, SOX3, MMP10, COL7A1, HSPA2, LZTS1, CRYAB, APLNR, ADAMTS9, APOA1, HOXC8, PIM2, DIAPH2, PDGFRB, CLIP3, DTNA, SLCO2A1, NRP1, GLIPR2, RSPO3, ZAP70, ADAM19, RGS4, ANGPT2, SYT11, FOXO1, TNC, TBX3, MACROH2A1, LEFTY2, MESP1, PDGFA, MYOF, TPK1, DKK1, MYL7, AHNAK, ARHGAP28, FGF2, WNT5A, TAGLN, MGST2, DOK4, TNFSF9, ITGA5, CALB2, KRT19, FUT8, MYL4, FOXQ1, APOA2, IGF2, FLRT3, FRAT2, SRC, FBN2, MT1H, DAB2, RPRM, RAI1, FOXA2, CCDC92, MFAP4, FAM89A, HAND1, HOXB2, MAB21L2, LRRC32, RGS13, FST, THY1, ALPK2, ZNF518B, PLXNA2, CYFIP2, HOMER2, IGFBP5, NCAM1, NSG1, SLC16A3, NANOG, COLEC12, ID3, AMHR2, KCNG1, ANGPTL2, LGALS1, HAPLN1, LHFPL2, COBL, ARL4A, FBLN1, HOXB6, DNMT3B, CYP2S1, ANPEP, EGFLAM, SOX17, ADGRA2, S100A6, CAV1, GYPB, KEL, ZNF503, FOXF1, DDAH1, SGK1, MDK, PLAAT3, IGDCC4, LIPG, SLC40A1, EPHA4, SMPDL3B, PCSK5, PMAIP1, ATP6V0E2, SP5, HS3ST3A1, TANC1, ZCCHC24, ACKR3, GRP, PTH1R, SOD2, HOXB7, ID2, TTC3, DCN, PRODH, TMEM51, SNAI2, TMEM185A, TRIML2, CAVIN1, NPY, LUM, HLX, BMP4, MSX1, PITX1, CER1, HAS2, P3H2, HOXB5, TTC39C, CCN1, FZD2, DNAH2, DPPA2, KCNA5, GPRC5C, TENT5B, IRX3, LAMA1, COBLL1, SERHL2, NHERF1, UGP2, PDGFRA, ST3GAL1, ADAMTSL2, FZD4, CYB5D1, TXNRD2, TFAP2C, MEIS2, TNFRSF19, ACTA1, TRPV2, RAP1GAP2, CAV2, GAL, DNAJC15, EOMES, GYPC, WNT3, TBXT, SMAD6, RASL11B, BCAR3, GNA14, VSNL1, NKD1, PITX2, EIF4E3, COL4A6, CST1, FOXC1, HS3ST1, POU5F1, WLS, CCKBR, BIN1, TERF1, GAD1, ABHD12B, ANXA1, CDH11, MT1G, TSHZ1, GRPR, AFAP1L2, COL9A2, DYNC1I1, CCN2, APOBEC3G, COL13A1
